Paper: PMC5295238
Gene lists read by software from the paper's tables and supplementary files (Rummagene). Names were converted to human gene symbols, whatever the organism studied; row order is not kept.

Column: marinedrugs-15-00018.nxml--Target
Caption: Nowadays, humanized and fully human mAbs have been the mainstream antibody applied in ADCs (**Table 3**)  FDA-Approved Therapeutic Antibodies for CancerEpCAMCD23CD20n.d.EGFRCD30HER2CD33CD52VEGFCTLA4
Genes (8): VEGFA, CD33, TNFRSF8, CTLA4, CD52, ERBB2, FCER2, EGFR
